Source: Rummagene, which extracts columns of genes from supplementary tables. Genes are given as human symbols even where the study used another organism, and not in the table's order.

Genes (89): CLDN9, DUSP2, CCDC71, GYG2, ARHGEF12, PLEKHB2, KANK4, LONRF3, ZC4H2, CCR7, PAGE4, HSPB3, ADRA1B, PHLDB2, GUCA1B, IER5, ALDH18A1, CCDC190, GHSR, MACF1, PPP3R1, WFDC9, NUMA1, SLC26A4, KCTD2, ARFGAP2, CEMIP, DOCK11, EZR, SYK, HSPA8, ADGRG2, PCSK9, SRSF6, NPNT, BAP1, NTRK2, CCN1, SMARCC1, KSR1, ACBD3, USP48, TLL2, HMGN5, TCF25, HYOU1, S100A14, TJP2, DUSP1, ALDH1A3, SUSD4, DLST, LMNB1, MAGEA1, YAP1, PHC2, PUF60, COL6A3, LMO2, ATP1A4, SIPA1L3, ACSS2, TRPC3, FBXW4, RGN, SYTL2, MCAT, SNX12, MOGS, EMD, ADGRF1, PTK7, TMEM190, MYO5A, EYA2, KAT6A, SYTL4, PKD2, LGR6, CAPN1, AKAP5, PLEKHN1, OR1D2, FOXA2, PHF2, DNAJC7, FGF6, MYH9, CACNG6
Column: 432_2015_2011_MOESM11_ESM.xlsx-CITED4_overexpress_vs_control-GeneSymbols
Caption: Supplementary Table 4. Significantly deregulated genes-CITED4 shRNA-knockdown permanent cell line. Note: Several genes have more than one oligonucleotide on the microarray. Therefore, the number of positions (clone numbers) in Supplementary Table 4 is larger than the number of genes illustrated in the Venn diagram (Fig. 3). (XLSX 23 kb)

Genes (385): LPL, AP1M2, APLN, SMARCA4, HOOK2, GJB2, PARP10, YARS1, SPTSSB, AFG3L2, RAB17, TSPAN10, RNF128, ANO9, SCYL1, SPG7, ZNF575, PCP4, AMOTL1, HEG1, AR, HADHA, KITLG, MAPKAPK3, LZTS1, SACK1H, CKB, ARHGEF16, WDR90, QSOX1, MAGEH1, RAB4B, PUS1, BSPRY, KCNH2, ARHGAP33, KLF5, RASGRP3, HRK, CLU, ENAH, DKK3, MPP3, CXADR, INAFM1, NRP2, HNF1A, EXD3, PDGFA, DDIT4, FBRSL1, FGFRL1, ATP1A3, CCDC86, PHC2, ASS1, GTF2IRD1, CST2, FOXA2, MT1M, NANOS1, TNFSF10, SHANK2, PI4KB, SMPD4, SLC25A25, RBM38, TRAP1, GPR162, ZNF768, BCKDK, ZNRF3, HLF, ZBTB38, AHNAK2, RAD23A, GLS2, CYRIA, SLC26A4, FAM181B, GMFG, CPLX2, SLC40A1, SLC17A5, SIGLEC15, MARCKS, ATP1A4, EPOP, ALDOA, IFITM5, CTSB, SOX8, HSPA8, PYCR1, IER5, ELAC2, FA2H, GPR153, ZC3H18, MGLL, SLPI, HCFC1, TGFB2, SPC24, TLL2, IPO7, ARID3B, TENM2, UTS2R, FBLN1, BTBD16, HS2ST1, VIL1, ZNF787, KLF16, INHBB, MAF, SFN, HKDC1, PRR7, ESM1, OLR1, CASKIN1, COX6A2, AK5, RORA, WASHC2C, AP2B1, WASF2, FCRLB, FAM3B, POLR2C, NFYC, COG3, ZBTB43, INCENP, DYSF, NR4A3, UPP1, MDFI, IL11, NUP98, NOTUM, XPO6, KDF1, CHGA, UBE2K, PPM1H, ABHD2, DIAPH1, EREG, FOXQ1, RUVBL2, PCCA, MPND, ZSCAN10, TCEA2, MOCOS, PVR, DLGAP3, LBX1, MAPK13, TESC, HES7, LLGL2, PDE4B, DKK1, HP1BP3, S100P, AMIGO2, B4GALT2, DIO3, RCOR2, CAPN1, URGCP, UNC5B, TUBG1, PHOX2A, ANKRD30BL, DNAJC7, DRD4, CYP26A1, ZNF469, AGAP3, DLST, ANP32B, CDKN2C, CDS2, ZFPM1, MAN1C1, TMEM121, PAICS, EMC10, CFAP65, SEC24C, KAT2B, SH3BGRL, ZNF579, NPTN, LCP1, C1orf21, PPM1G, SCG3, KANK4, CTNNB1, RECK, DHX38, NOP53, MCAT, FAM193B, EEF2, GDNF, SOX1, CDC42EP5, ANXA1, LAMB3, FRY, PDK4, B3GNT3, CACNG4, AP1S1, KLK3, GZMA, GALNT3, TMC5, P3H2, KRTAP3-1, TSPAN16, NKX6-1, TAF15, MYT1, CLDN4, TIMM44, FZD4, USH1C, BMF, CXCR4, SYNGR2, NEUROG3, LAD1, POLD2, GNG11, HNRNPL, C19orf73, TRIM25, ADAM9, VPS4A, LCN2, GNB2, BAX, POC1B, NECTIN3, ITIH3, MEX3D, MAST4, WNT5A, TMPRSS4, AEN, GPAT4, CAB39L, POU3F3, EPCAM, CCN2, ICA1, CHMP4B, CITED4, B4GALT5, PAF1, DDX56, AKT2, CPVL, ESRP1, PRPS1, ATP8B3, PSEN1, CSTF3, MFNG, ACOX2, SF3A1, KLHDC7B, MOGS, LMNB1, GRM8, PRNP, TNRC18, SPON2, B4GALNT4, SNPH, ZNF165, TFF3, HCN4, NPNT, DBNL, KCNS3, PPME1, CDH24, SMPD3, ARF1, IMPA2, DHX57, CLDN7, EIF4G1, CD55, ANXA6, ASB9, VCX2, ZAP70, RGL1, CRTC1, PAM, PHF20, PPP6C, ATF3, HSD17B2, NKX2-8, WNT6, FHIT, JAG2, ZNF598, SYN1, RPL7L1, RTN3, FERMT1, CNDP2, BBC3, MAP7, GAST, CXCL14, TNIP2, EZR, DES, PFKFB3, ID1, CDH11, EMD, MYB, DACT3, RDH13, MISP, SOX3, SMARCD2, C6orf132, DPP3, PTGDS, CACNA1I, CLMB, AXIN1, ENC1, NPAS3, TMED9, DACT1, SYCE1L, MAP2K3, AHCY, IL6R, ZNF467, S100A14, PDE2A, CDH3, ZC4H2, GALNT16, MET, IL2RB, GRIN2D, EMP1, ALPG, PIP5K1B, MMS19, ALPK2, RASSF2, SYBU, AKAP12, ANK3, GMDS, IL20RB, EFNB2, LCK, NGEF, CHGB, FGFBP1, ATP1A1, BCAM, GLI4, GPR150, SNAI2
Column: 432_2015_2011_MOESM10_ESM.xlsx-significant-CITED4sh-vs-empty-GeneSymbols
Caption: Supplementary Table 3. Significantly deregulated genes-CITED4 overexpressing permanent cell line. Note: Several genes are represented by more than one oligonucleotide on the microarray. (XLSX 95 kb)

Genes (232): GPR150, TNRC18, FZD4, CDH11, CAPN1, GRIN2D, BTBD16, CPVL, PDE4B, IMPA2, HCN4, ANXA6, KLF16, TPD52L1, PCCA, WNT6, CXADR, EPOP, FBLN1, PARP10, LMNB1, EMP1, GPRC5A, CTSB, TMPRSS4, ENC1, HNRNPL, HLF, CFAP65, AMOTL1, CDH24, CLMB, ARHGAP33, RNF128, CTNNB1, TCEA2, VIL1, MAP7, TMC5, GALNT3, PZP, LYPD6B, ESM1, CDKN3, EZR, HSD17B2, NKX2-8, HS2ST1, MAN1C1, ANO4, SPATA13, RPL7L1, CACNG4, SPTSSB, CHMP4B, SCYL1, ANO9, CAB39L, UGCG, PPME1, MPP4, IGFBP3, XPO6, FAT1, MAGED2, ANXA3, FGFBP1, DPP3, AFG3L2, ALPK2, B3GNT3, TXNIP, KCNH2, DCLK1, EMD, CCN1, ASTN2, PAICS, TMED9, CKB, GLI4, ATP1A4, ANXA1, ZAP70, CDC50B, MDK, PDGFA, CACNA1I, PRNP, INHBB, BSPRY, TENM2, KITLG, CST2, TGFB2, ABCG2, NPNT, NECTIN3, GDNF, DRD4, TLL2, BMP4, CYB561A3, INAFM1, NEUROG3, CEMIP, ASB4, S100A14, CCN2, TTYH3, C19orf73, PHOX2A, DES, SOX1, BST2, EMC10, AR, FAM169A, MAGEH1, POC1B, MARCKSL1, IL2RB, NR2F1, CLDN7, ZBTB38, PSD3, SMARCD2, SMPD4, SNPH, CDK6, NPTX2, COX6A2, EPCAM, PIP5K1B, CDC42EP5, AP1S1, DIO3, ZNF90, TESC, SLC30A3, MT1M, ICA1, FA2H, GREM2, MAOB, DLST, CSGALNACT1, GJB2, FOXA2, RASSF2, ARHGEF40, ANK3, KRT13, CXCL14, BIN1, CDKN2C, SYN1, CMTM3, PRR7, C1orf21, BEX5, TGFBI, LBX1, ANKRD30BL, MCAT, NRP2, SLC17A5, GABARAPL1, FAM193B, CRTC1, FOXQ1, LCN2, PCP4, PPM1H, IPO7, WASF2, ZFPM1, FAM120C, EVL, TAF15, OXR1, TSPAN8, OLR1, ZNF787, LMO2, RABL6, ACOX2, CITED4, MEX3D, P3H2, GPR153, ZNRF3, CASKIN1, ZKSCAN4, ZC4H2, CXCR4, GALNT16, SMARCA4, NPAS3, ZNF575, PMEPA1, DLGAP3, DACT1, GNAI1, BBC3, GLS2, COG3, MED1, FAM181B, WASHC2C, SOX3, ESRP1, VCX2, NPTN, ZNF467, AKT2, GZMA, JAKMIP1, IFITM5, NRP1, MAP2K3, KLF2, KDF1, WDR90, NKX6-1, HES7, MITF, CCDC90B, IFI27, IER5, TTC7B, GNG11
Column: 432_2015_2011_MOESM10_ESM.xlsx-significant-CITED4sh-vs-control-GeneSymbols
Caption: Supplementary Table 3. Significantly deregulated genes-CITED4 overexpressing permanent cell line. Note: Several genes are represented by more than one oligonucleotide on the microarray. (XLSX 95 kb)

Paper: PMC4705123
